Paper: PMC13806680
Gene lists read by software from the paper's tables and supplementary files (Rummagene). Names were converted to human gene symbols, whatever the organism studied; row order is not kept.

Column: v1.xml-Table_1-Gene_Target
Genes (9): IFI44L HSPA1B ANGPT1 CSF1 LIF RBM24 VASN DHRS2 ROR2
